Paper: PMC10807352
Source: Rummagene, which extracts columns of genes from supplementary tables. Genes are given as human symbols even where the study used another organism, and not in the table's order.

Column: CTM2-14-e1535-s001.xlsx-Table_S3-Unnamed_1
Genes (20): RHOB, GAPDH, IER3, CCNL1, IER5, KLF2, MCL1, IL1B, TNFAIP3, EGR1, NAMPT, SAT1, IRF1, BTG2, MXD1, SOD2, ATF3, FOSB, NR4A1, NFKBIA

Column: CTM2-14-e1535-s001.xlsx-Table_S4-Table_S4_Gene_sets_related_to_TNF-α_response_via_NF-κB_inflammatory_response_apoptosis_interferon-α_response_and_interferon-γ_response_pathways
Genes (200): SDC4, KLF6, ZBTB10, EGR3, IL18, NFIL3, LDLR, ETS2, PTGER4, MSC, STAT5A, OLR1, TNFAIP6, TRIB1, ACKR3, CEBPD, LAMB3, BTG1, PTGS2, IER5, MCL1, KLF2, EHD1, ID2, PLEK, PDE4B, BTG2, SAT1, LIF, FOSB, PLAUR, SLC2A6, DUSP4, IL12B, CXCL3, CSF2, NR4A2, B4GALT5, SMAD3, NR4A1, TNFAIP8, NAMPT, RIPK2, HBEGF, PFKFB3, TNFAIP3, MYC, NFE2L2, TUBB2A, NR4A3, CD69, TNIP1, ICOSLG, BTG3, SLC2A3, TNFSF9, CCL20, DUSP2, IL6ST, BHLHE40, MAP2K3, KLF4, PNRC1, EFNA1, CXCL10, NFKBIE, BCL2A1, SQSTM1, EIF1, MAFF, IRF1, BIRC2, PLK2, FJX1, BMP2, DUSP1, RHOB, JUNB, IL6, GEM, LITAF, TNIP2, TNFRSF9, ATP2B1, FOSL2, CD83, IL1B, ICAM1, BIRC3, B4GALT1, PANX1, SERPINB8, CCL4, GADD45B, CXCL2, INHBA, TRIP10, PTX3, CXCL6, CXCL11, IFNGR2, CD80, PHLDA1, KLF10, SNN, REL, TRAF1, NINJ1, DUSP5, NFKB2, DENND5A, SPHK1, KLF9, TNF, CD44, TANK, IL15RA, IRS2, SERPINB2, KDM6B, CCND1, RCAN1, CLCF1, RELB, GADD45A, IFIH1, VEGFA, EGR1, NFKBIA, YRDC, PMEPA1, IL23A, IER2, PER1, TLR2, IER3, G0S2, NFAT5, EGR2, CCRL2, SLC16A6, SPSB1, JUN, KYNU, FOS, RELA, JAG1, DNAJB4, CXCL1, SOD2, CDKN1A, BCL6, CCL5, AREG, GFPT2, IFIT2, F2RL1, CCL2, TNFAIP2, MXD1, TSC22D1, PTPRE, CEBPB, GPR183, RNF19B, CFLAR, PLAU, TNC, TAP1, NFKB1, IL1A, SGK1, ZC3H12A, CCN1, RIGI, FUT4, TGIF1, TIPARP, FOSL1, PPP1R15A, ZFP36, DRAM1, MAP3K8, EDN1, HES1, MARCKS, BCL3, GCH1, SIK1, IL7R, F3, ATF3, PHLDA2, ABCA1, SOCS3, CCNL1, PDLIM5, PLPP3, CSF1, SERPINE1

Column: CTM2-14-e1535-s001.xlsx-Table_S4-Unnamed_1
Genes (200): NLRP3, MXD1, SLC11A2, KLF6, SLC4A4, IL18RAP, C3AR1, ICAM1, TNFRSF1B, BDKRB1, CD14, BTG2, P2RX7, ICAM4, RAF1, PDE4B, GNA15, FZD5, RASGRP1, APLNR, SLC28A2, PTPRE, ATP2B1, CD69, P2RX4, SLC1A2, TNFSF10, AHR, GPC3, ACVR1B, EMP3, FPR1, LCP2, SPHK1, SLAMF1, TNFSF15, ABI1, OPRK1, IL1B, ADRM1, SLC31A2, CCL20, ADGRE1, EIF2AK2, CALCRL, SERPINE1, MSR1, TNFAIP6, CCL7, CD48, SLC7A1, CCL17, CXCL9, CYBB, RHOG, LCK, CLEC5A, CXCL6, IL6, IL7R, SCN1B, CSF1, BST2, PIK3R5, IL18R1, PTAFR, TPBG, PTGIR, GCH1, RGS1, OSMR, IL1A, IL15, IL12B, NFKBIA, CD55, VIP, SELENOS, TLR2, CSF3, OSM, TNFRSF9, ICOSLG, RTP4, RGS16, TIMP1, CCL2, NMI, SEMA4D, TACR3, MEP1A, HPN, LY6E, CCL24, CXCL11, LAMP3, IFNGR2, IL2RB, PTGER2, CCL5, ADORA2B, MET, CSF3R, CD40, HIF1A, MMP14, ROS1, GNAI3, NFKB1, ITGA5, IFITM1, GPR132, TAPBP, KIF1B, IL1R1, NAMPT, PSEN1, LIF, HBEGF, CMKLR1, DCBLD2, IRF7, TLR3, AQP9, IL10RA, SGMS2, CD82, NPFFR2, ADM, LPAR1, SRI, IRF1, ATP2A2, SELL, STAB1, NDP, IFNAR1, CXCR6, CX3CL1, IRAK2, CCR7, ATP2C1, KCNJ2, GABBR1, TACR1, KCNMB2, MEFV, CXCL10, PLAUR, MARCO, TNFSF9, GP1BA, RELA, C5AR1, CCL22, IL18, ITGB3, FFAR2, CXCL8, EDN1, RNF144B, SLC7A2, INHBA, SELE, IL15RA, PTGER4, ITGB8, IL10, PDPN, SCARF1, KCNA3, AXL, IL4R, LYN, CD70, PCDH7, ACVR2A, TLR1, OLR1, P2RY2, EBI3, LDLR, EREG, SLC31A1, CCRL2, F3, HRH1, LTA, RIPK2, MYC, BEST1, CDKN1A, ABCA1, PVR, HAS2, NMUR1, NOD2, CHST2, GPR183, PROK2

Column: CTM2-14-e1535-s001.xlsx-Table_S4-Unnamed_2
Genes (161): F2R, MMP2, TNFSF10, RHOT2, FAS, MGMT, CDK2, ERBB3, TIMP1, RETSAT, ENO2, IFNGR1, TSPO, CD2, DFFA, RNASEL, BCL2L11, CCND2, ANXA1, DNAJC3, PPT1, LMNA, AVPR1A, PSEN2, IGF2R, CCNA1, GUCY2D, CYLD, BMP2, DNM1L, FASLG, CAV1, GNA15, SMAD7, TNF, NEDD9, HMGB2, FDXR, CASP4, CASP1, BTG2, CD69, DCN, BCAP31, SAT1, SOD2, IER3, BAX, CASP2, BTG3, GPX4, APP, BMF, CASP3, NEFH, TAP1, BIRC3, SOD1, PPP3R1, SATB1, GSN, IL6, EMP1, CD44, GCH1, ATF3, HGF, DNAJA1, HMOX1, PSEN1, GSR, WEE1, CASP8, BNIP3L, LGALS3, TXNIP, PRF1, PPP2R5B, ANKH, FEZ1, PEA15, XIAP, IL1B, IRF1, RHOB, PTK2, CDKN1B, PLCB2, IFITM3, MADD, IL18, CD14, CTH, PLPPR4, TIMP3, CASP9, DAP, ISG20, BCL10, BRCA1, GPX3, CCND1, CFLAR, TIMP2, CREBBP, PDGFRB, F2, HSPB1, IL1A, TNFRSF12A, BCL2L10, GADD45B, GADD45A, CDC25B, LEF1, RARA, JUN, CASP7, PDCD4, SC5D, BGN, GSTM1, DAP3, SLC20A1, BIK, BCL2L1, SQSTM1, CASP6, ADD1, BCL2L2, BID, EREG, ROCK1, MCL1, PAK1, KRT18, PMAIP1, ETF1, DDIT3, PLAT, TOP2A, TGFBR3, LUM, CD38, SPTAN1, EBP, RELA, CDKN1A, IFNB1, VDAC2, IGFBP6, AIFM3, H1-0, GPX1, DPYD, DIABLO, CTNNB1, CLU, TGFB2, ERBB2, EGR3

Column: CTM2-14-e1535-s001.xlsx-Table_S4-Unnamed_3
Genes (97): ELF1, IFIT3, USP18, EPSTI1, TDRD7, EIF2AK2, SAMD9, TXNIP, CMTR1, STAT2, NUB1, CCRL2, MX1, ISG20, LY6E, OGFR, CD74, CXCL10, NMI, CMPK2, TRIM21, IL15, PLSCR1, GMPR, HLA-C, PROCR, IFITM1, CNP, IRF9, PSMA3, PSMB8, NCOA7, ADAR, IFI44L, GBP2, CASP1, CSF1, IFIH1, SP110, UBA7, CD47, IL4R, PARP12, MOV10, HELZ2, LAMP3, MVB12A, WARS1, ISG15, RIPK2, DDX60, RTP4, PNPT1, SELL, SAMD9L, B2M, TRAFD1, IFIT2, OAS1, BATF2, BST2, UBE2L6, PSME2, TENT5A, TRIM5, C1S, PARP14, TRIM14, IFI30, IFI27, OASL, IRF7, SLC25A28, IFITM3, RNF31, CXCL11, TRIM26, LAP3, PARP9, HERC6, LGALS3BP, IL7, LPAR6, GBP4, RSAD2, TRIM25, IRF2, IFITM2, TAP1, TMEM140, IFI44, IRF1, PSME1, IFI35, CASP8, PSMB9, DHX58

Column: CTM2-14-e1535-s001.xlsx-Table_S4-Unnamed_4
Genes (200): OASL, ST8SIA4, ITGB7, HELZ2, LATS2, IRF5, SLC25A28, IL6, IL10RA, ADAR, BANK1, CXCL9, PML, RIPK2, PNP, CD86, CD74, CASP3, RTP4, P2RY14, PARP14, IRF2, PELI1, SAMHD1, SRI, PSME1, MYD88, IRF4, SOCS3, VAMP5, IFI30, KLRK1, CFH, TRIM26, FGL2, FAS, RIGI, TRAFD1, GPR18, PSMA3, STAT4, PSME2, FPR1, TOR1B, IFI44, TNFAIP2, CCL2, XAF1, NFKB1, GBP4, IRF1, IRF8, DDX60, HLA-G, EPSTI1, UPP1, RNF213, NFKBIA, ST3GAL5, SP110, CCL5, PTPN6, PARP12, DHX58, USP18, PTPN2, IL15RA, RIPK1, STAT2, CD38, IL15, MT2A, CASP7, PFKP, SAMD9L, TNFSF10, CCL7, IFI44L, PSMB9, NAMPT, IRF9, PLA2G4A, SLAMF7, PTPN1, IDO1, IL4R, SOD2, VCAM1, CFB, MVP, WARS1, TRIM25, LY6E, PIM1, PDE4B, C1R, ISG20, RBCK1, NUP93, SERPING1, BTG1, PSMB8, TDRD7, NLRC5, B2M, CMTR1, STAT3, NMI, ISOC1, ICAM1, ZNFX1, RSAD2, GZMA, PTGS2, HERC6, AUTS2, TRIM21, LYSMD2, CD69, IFNAR2, SSPN, SPPL2A, STAT1, IFITM2, CASP4, IFIT1, GBP6, GCH1, RNF31, IFI35, MX1, CASP1, CIITA, JAK2, CXCL10, TNFAIP6, TMT1B, TAP1, EIF4E3, ARL4A, BATF2, CASP8, PLSCR1, PSMB10, TNFAIP3, CD274, EIF2AK2, PSMB2, IL2RB, HLA-A, IL18BP, APOL6, LGALS3BP, ZBP1, CXCL11, IFIT3, PNPT1, C1S, HLA-B, TRIM14, MTHFD2, OAS2, XCL1, ISG15, IRF7, VAMP8, NOD1, CSF2RB, SECTM1, BPGM, IFI27, NCOA3, MX2, TAPBP, CD40, HIF1A, IFITM3, FCGR1A, HLA-DRB1, LCP2, OAS3, CDKN1A, SOCS1, LAP3, OGFR, IFIT2, HLA-DMA, TXNIP, CMKLR1, UBE2L6, CMPK2, PSMA2, MARCHF1, HLA-DQA1, ARID5B, IL7, RAPGEF6, SELP, IFIH1, BST2

Column: CTM2-14-e1535-s001.xlsx-Table_S5-Table_S5_Gene_sets_related_to_neutrophil_function
Genes (80): CXCL5, ITGA1, SYK, CKLF, JAML, CCL1, CCL26, CXCR1, CXCL3, CCL3, CCL16, CCL2, S100A8, PPBP, CCL21, IL1B, PREX1, NCKAP1L, CD300H, CCL8, CCL25, CSF3R, VAV3, PIK3CG, CX3CL1, PIK3CD, CCL4L1, CXCL11, SAA1, CXCL9, EDN1, EDN2, CCL11, PPIB, CCL7, C5AR1, CXCL8, PF4V1, XCL2, TREM1, CCL3L1, TGFB2, CCL18, CXCL6, FCER1G, CCL24, BSG, CXCL1, CCL4, ITGB2, PIKFYVE, EDN3, CXCL10, CCL19, SRP54, CCL5, CCL22, CCL23, CCL13, GBF1, XCL1, CCL17, PIP5K1C, LGALS3, CXCR2, CCL20, LBP, VAV1, S100A9, CXADR, PDE4B, ITGA9, S100A12, PLA2G1B, PF4, CXCL13, CCL15, CCL14, CXCL2, PPIA

Column: CTM2-14-e1535-s001.xlsx-Table_S5-Unnamed_1
Genes (6): JAML, PIK3CG, PECAM1, CD177, PIK3CD, PRTN3

Column: CTM2-14-e1535-s001.xlsx-Table_S5-Unnamed_2
Genes (7): STXBP3, ANXA3, VAMP8, STXBP2, BCR, VAMP7, VAMP2

Column: CTM2-14-e1535-s001.xlsx-Table_S5-Unnamed_3
Genes (15): NCF1, INAVA, CYBA, GBF1, CYP1A2, CYBB, DUOX2, ACOX1, MAOB, NOX4, DUOX1, SOD2, SOD1, MPO, CYP1A1

Column: CTM2-14-e1535-s001.xlsx-Table_S5-Unnamed_4
Genes (18): CREB5, G0S2, SLC22A4, CLEC6A, BST1, IL6, FPR2, SELP, HPSE, CYP4F3, S100A12, MME, IL17A, MPO, TNFRSF10C, F3, CEACAM3, ENTPD4

Column: CTM2-14-e1535-s001.xlsx-Table_S7-Unnamed_1
Genes (10): TNF, NKG7, GZMK, GZMB, IL17A, GZMH, FASLG, IFNG, GZMA, PRF1

Column: CTM2-14-e1535-s001.xlsx-Table_S7-Unnamed_2
Genes (8): ICOS, TNFRSF9, TNFSF14, TNFRSF4, CD28, CD27, CD80, IGFLR1

Column: CTM2-14-e1535-s001.xlsx-Table_S8-Table_S8_15-gene_crypt-axis-characteristic_signature
Genes (15): IFI27, HPGD, PKIB, CEACAM7, RHOC, CEACAM5, PLAC8, KRT20, SELENOP, LYPD8, DHRS9, CEACAM1, TSPAN1, CD177, CEACAM6
